Source: Rummagene, which extracts columns of genes from supplementary tables. Genes are given as human symbols even where the study used another organism, and not in the table's order.

Genes (13): CETN1, JUN, KCNMA1, KIF7, KLF7, PRKAR2B, PTEN, RAP1GDS1, REPS1, RFX6, RUNX2, SERPINB8, TRPM3
Column: 1471-2350-8-S1-S17.nxml--Gene
Caption: strategy with 287 SNPs (P < 0.001 in Stage I) tested in Stage II (n~14**5**)  Association Results for 40 SNPs Attempted for Replication in Three StagesL10374LOC130502PTENFLJ25067KIF7RFXDC1TRPM3KCNMA1KLF7SERPINB8REPS1RUNX2PRKAR2BJUNCETN1AL136545RAP1GDS1

Paper: PMC1995614
